Paper: PMC9998637
Gene lists read by software from the paper's tables and supplementary files (Rummagene). Names were converted to human gene symbols, whatever the organism studied; row order is not kept.

Column: 41420_2023_1386_MOESM4_ESM.doc-0-Gene_name_Human
Caption: described previously [38]. The primers used in this study were listed in Supplementary Table **2A**  Supplementary Table 2
Genes (5): CDKN1A, TRIM3, BAX, TP53, GAPDH
